Source: Rummagene, which extracts columns of genes from supplementary tables. Genes are given as human symbols even where the study used another organism, and not in the table's order.

Genes (15): AK5 C19orf18 CCDC13 CSMD3 DIP2C FAR1 LDLRAD1 NT5DC3 NXNL2 PATL1 SERPINA12 SMNDC1 SNX10 SRPRB TTC24
Column: epi-09-971.nxml-Table_2-Gene_distance_to_gene
Caption: expression in relation to the same trait (uncorrected p < 0.05) at 31 genes (**Table 4**)  Associations with gene expression (unadjusted p < 0.05) in the Asan Biobank for genes to which differentially methylated probes or genes annotated, ordered by chromosomal locationDIP2CPATL1DHCR24KCNC4BOLA3 (-15313)MAP4K4PAX8ABCB6PDCD10SLIT2PCDHGA4HOXA5MTDH (-45900)OSR2GLI4 (9709)NAPRT1CALHM2FUT4EXPH5NRIP2ELMO3CTU2SLFN12UNC13DUSP36ZNF516RGL3ZNF570KLK10HLCSCPT1B

Genes (10): BHMT CD300A CPT1B CTU2 HLA-C INSYN2A KLK10 SRPRB USP36 ZC3H3
Column: epi-09-971.nxml-Table_3-Gene_distance_to_gene

Genes (31): ABCB6 BOLA3 CALHM2 CPT1B CTU2 DHCR24 DIP2C ELMO3 EXPH5 FUT4 GLI4 HLCS HOXA5 KCNC4 KLK10 MAP4K4 MTDH NAPRT NRIP2 OSR2 PATL1 PAX8 PCDHGA4 PDCD10 RGL3 SLFN12 SLIT2 UNC13D USP36 ZNF516 ZNF570
Column: epi-09-971.nxml-Table_4-Unnamed_6

Genes (62): ABCB6 ACAT2 ANKRD33 ARHGEF26 BHMT BRD2 BTNL2 CD247 CD300A CDH22 CPNE8 CPT1B CTU2 DDR1 DHCR24 ELMO3 EXPH5 EYA4 F2R FUT4 GIPC2 GRIK1 HLCS HORMAD2 HTR3A INSYN2A KCNC4 KLK10 MAP4K4 MATN4 NAPRT NLGN2 NRIP2 ONECUT2 OSR2 PANX2 PAX8 PCDHGA4 PFDN6 PON1 PYY RGL3 RPH3AL SIRAL2 SLC12A4 SLC25A13 SLC38A2 SLC52A3 SLFN12 SMIM24 SORCS2 TACR3 TAFA4 TRIM39 UBLCP1 UNC13D USP36 VWA5B2 WDR97 WIPF3 ZBED8L ZNF516
Column: epi-09-971-s1.docx-2-Gene_distance_to_geneb
Caption: Click here for additional data file

Genes (72): ACAD11 ADTRP AGXT AIF1 AQP10 ARID3A BPIFA1 BRD4 BSN C3orf18 CAB39 CBFA2T3 CBX2 CCIN CD1D CEACAM3 CEACAM6 CPM CSTA CYP4F3 DHODH DNAH3 DYRK4 ELANE ENTPD1 FAR2 FCGR3B FERMT3 FUT3 FYB1 GCSAML GLYCTK GPR4 HOXB2 HPGDS HSPB6 IL1R2 IL21R IL33R JAML MARCO MFSD1 MIA2 MS4A3 MS4A6A MYO1B NCF2 NCF4 NFE2 NR1H3 NR1I2 P2RY13 PLCB2 RETN S100A8 SCNN1A SEPTIN9 SERPINF1 SFTPD SH3TC1 SLC67A1 SLPI SPAG4 SPATC1 THOC7 TNNI2 TOM1L1 TREM2 TRIOBP TRPM2 TXK YTHDF1
Column: epi-09-971-s1.docx-5-Gene
Caption: Click here for additional data file

Genes (54): AHDC1 AHNAK ARID1B ATF7 CCDC80 CCDC9B CD302 CFAP90 CHRM1 CLSTN1 CRISP2 DES DNAH6 ERBB2 FGF1 FIBIN GABRA5 GNAI2 GSG1 HACE1 HLX HOXA5 HTR7 IL6R ISYNA1 KLF11 KLHL29 LMX1A LRRC74A MXD3 NFATC2 NINJ2 NOSTRIN NTRK1 PHKG1 PPP3CA PTPRE RASGRP1 RNF212 RPS18 SLC2A1 SPATA3 SPIN1 THSD7A TRPC7 UGCG USP25 VILL WDR90 XRCC3 YIPF5 ZC3H12D ZNF462 ZNF608
Column: epi-09-971-s1.docx-6-Gene
Caption: Click here for additional data file

Paper: PMC5674213
